Paper: PMC4511599
Gene lists read by software from the paper's tables and supplementary files (Rummagene). Names were converted to human gene symbols, whatever the organism studied; row order is not kept.

Column: v1.xml-Table_1-Genes
Genes (17): RAPGEF3, NRIP1, CAPS, MED30, MYEOV, LAMA3, SMAD3, G0S2, CYP26A1, IRF2BPL, TNFAIP2, DHRS3, GAPDH, MAP4K2, ZNF488, ELF3, EPHB2

Column: v1.xml-Table_2-Genedescription; v1.xml-Table_3-Genedescription
Genes (17): MAP4K2, EPHB2, NRIP1, DHRS3, LAMA3, MED30, ELF3, TNFAIP2, ZNF488, CAPS, CYP26A1, IRF2BPL, G0S2, SMAD3, MYEOV, RAPGEF3, SERPINB6
